Paper: PMC8742955
Gene lists read by software from the paper's tables and supplementary files (Rummagene). Names were converted to human gene symbols, whatever the organism studied; row order is not kept.

Column: 12865_2021_Article_475.nxml--Gene_markers
Caption: gene markers in matched tissues using the GEPIA database to confirm these findings (Table **2**)  Correlation analysis between FNBP1 and relate genes and markers of monocyte and macrophages in GEPIATumorPCD8ACD8BCD2CD3DCD3ECD19CD79ACD115(CSF1R)CD86CCL2CD68IL10COX2(PTGS2)INOS(NOS2)IRF5CD163MS4A4AVSIG4CCR7CD11b(ITGAM)CD66b(CEACAM8)KIR2DL1KIR2DL3KIR2DL4KIR2DS4KIR3DL1KIR3DL2KIR3DL3BDCA-1(CD1C)BDCA-4(NRP1)CD11c (ITGAX)HLA-DPA1HLA-DPB1HLA-DQB1HLA-DRAIFN-γ (IFNG)STAT1STAT4T-bet (TBX21)TNF-α (TNF)GATA3IL13STAT5ASTAT6BCL6IL21IL17ASTAT3CCR8FOXP3STAT5BTGFβ(TGFB1)CTLA4GZMBLAG3PD-1 (PDCD1)TIM-3(HAVCR2)
Genes (44): GZMB, LAG3, HLA-DPB1, CD163, IRF5, BCL6, CCL2, STAT3, KIR2DS4, MS4A4A, IL13, KIR2DL1, CD3D, CD3E, STAT6, CCR8, CD8A, KIR3DL1, STAT5B, STAT5A, KIR2DL3, CCR7, HLA-DRA, HLA-DPA1, IL17A, GATA3, KIR3DL3, IL21, CD8B, KIR2DL4, CD68, FOXP3, CD19, CD86, VSIG4, OCA2, STAT4, STAT1, CD2, KIR3DL2, CD79A, HLA-DQB1, IL10, CTLA4
